Paper: PMC7442652 (part 8 of 14)
Gene lists read by software from the paper's tables and supplementary files (Rummagene). Names were converted to human gene symbols, whatever the organism studied; row order is not kept.

Column: 41467_2020_17876_MOESM7_ESM.xlsx-Data_4-Supplementary_Data_4_Cortex_A_and_SN_B_cell_type_gene_sets
Caption: network is built by extracting PPIs from PPI network between cell-type-specific genes (Supplementary Data **4 and Supplementary Note 4**)  Supplementary Data 4
Genes (1541): WWTR1, GSTM5, UBE2E1, TRA2A, GNA13, FOS, PAX6, AKAP10, CEP128, PRPF38B, MGST1, CDH20, CALD1, PHF21A, H3-3B, SNTB1, LONP2, ZNF644, FYN, FOXO3, PPP2R2B, GIGYF2, SPIN1, MYO1E, ELMO2, MAP4K5, UACA, TF, GAS2L1, WDR6, PLCG1, GAPDH, TP53, RNF38, PIGC, SGPL1, EFR3B, TUBB2B, RNF130, FBXO2, ANLN, PARD3, DDAH2, SEMA4D, ZNF609, ZNF680, HSDL2, HLA-E, PALLD, SEC14L2, SYT9, WBP1L, SUGCT, MSMO1, FBXL5, PLTP, TTYH1, VEGFA, GPSM2, BMPR1A, LIMS1, TMBIM1, EXOSC8, FARP1, PLIN5, CALR, RHBDL2, HS2ST1, SPOP, ZSWIM5, MOG, APPL2, SUN2, MCC, CAPZA1, ITSN1, DCHS2, MINK1, NSMCE2, DDAH1, SLC7A11, TUBB4B, CXCR4, FERMT2, NUF2, LGALS3BP, SCAMP2, FNDC3B, SEC11C, GSTM4, ESRRG, ACP6, SPARC, ATOSA, ENOSF1, CTNNBIP1, MSI2, RAI14, SPRED2, CRB2, EPS15L1, ZNF462, FASN, RNH1, PADI2, HADHA, DDR1, FAM107B, FGD6, CAPN3, SLC3A2, LRRC1, CDC42BPA, RERG, LGALS3, FN1, PHYHIPL, FTH1, PDGFRB, WDR59, EPHX1, PCGF5, CFLAR, RHOC, REV3L, PLD2, SWAP70, SPP1, NHERF1, ADHFE1, WFS1, SLX4IP, TNS3, FRMD4B, ATL2, GFRA1, SLC25A48, PHF21B, C1orf21, PPP1R14A, PARP6, PARD3B, SLC25A26, SH3RF1, NRBP2, MLLT10, IFIT3, CASKIN1, EMC6, SPDYE2, SLC48A1, CDKAL1, RNF43, RDX, GABBR1, FDFT1, ITGB4, IDI1, WRN, CTDSPL, TTPA, CTSH, LGI1, ZNF213, SLC14A1, GRHPR, GNAO1, POU2AF3, PPP1R16A, H2AC6, ZNF710, ITGB8, TMEM168, PLXNB1, SLC7A2, PGM1, IFITM3, SRGAP1, PLEKHA6, NCAM1, ADRA1A, AHCYL2, CYP46A1, PYGM, GPR137, SLC35F1, WIPF2, RNF170, IL17RC, TULP3, CHST11, GPR146, XRRA1, GPD2, CBFB, APC2, TOB1, SOX5, APOD, PKN2, ZNF302, PIPOX, IRF2, FAM204A, RELL1, STK33, CADM2, GAB1, RNF13, ID2, ATP10B, GRIN2C, CTNNA2, ARNT2, PRTFDC1, DNHD1, BBOX1, PUM1, HNF4G, SALL3, PLOD2, DHCR7, LZTS2, DPH6, RORB, ATAD2B, KMT2C, ACER3, CAMKMT, P2RY14, CST3, EEF2K, ARHGEF12, ITGB5, RPS6KA5, P4HB, MBP, DRC8, SAMD4B, TUBA1A, MT1M, SLC13A3, ZC3H12C, EIF4A1, SH3BP2, CARF, GAN, RALGDS, TNIK, MYO6, ME1, ASPA, FEZ1, SCGB2B2, PPP2R1B, KBTBD12, IFT88, PLA2G5, CDK5RAP2, MFHAS1, PAPLN, PARP14, EMC2, SEPTIN8, FOXG1, ELN, PSD3, CNTFR, RPS6KA2, PDE4B, ZNF83, CMTM5, PDIA3, XPO1, NEO1, LSAMP, ASPNAT, ROR1, BCR, PCCA, ACSS1, ELP4, PLEKHA7, SLC1A4, CMYA5, PRKCA, CD82, GRID1, SSR3, VIM, CDH2, MAPDA, TRMT10B, LDHD, ELMOD3, ATG4C, WASF2, F10, EPS15, SFMBT2, GJB6, FDPS, CDK5RAP3, CA8, DOCK5, GABRA2, HACL2, FTL, FBXL7, EDNRB, PLPP3, TET1, PBX1, RBL2, KANSL1L, LRP10, NPAS3, RAPGEF3, TTC7A, CGNL1, SQLE, SLC18B1, USP40, MXD1, PCSK5, WASF3, GSTK1, KAT2B, ITGA6, ABCC9, TMEM125, ADAMTS17, CNIH3, PCDH9, PLPP5, STARD13, PKM, SGK3, KLHL32, RNASE1, ANKDD1A, ARL5A, TECR, LDHB, GLRX, GLI3, SLC4A4, ABCD3, KIAA1755, HSPA8, PEX14, TMEM51, MRAS, CNTN1, SSBP2, APH1A, SLMAP, ABR, ID1, ENTREP1, NF1, CAMK2G, BBS2, ARHGEF40, RAB11B, NT5C2, AIF1L, ATG4B, D2HGDH, NCOR1, PPFIA1, EPN2, SAFB2, GSTM3, ZFHX4, ELF2, POU3F3, ZNF521, NTRK2, REPS1, HSPA1A, CD9, TRAPPC9, DENND1A, PUF60, PRKCQ, MMP24, HMGCS1, NCOA2, PTPRJ, JARID2, ADGRA3, RHOQ, CTNND2, ITM2C, CYP27A1, FMNL2, SFT2D1, CERS2, ACSBG1, DTNA, S100A16, ADGRV1, LNPEP, RAB4A, CNP, TOM1L2, ADORA2B, PSMG2, TESK2, BCO1, IGFBP7, LIFR, SNTA1, PRCP, USP45, AASS, LPAR1, APC, SPATC1, HMGN3, CDC42EP4, CUEDC1, SLC35D4, MVB12B, HMG20B, MAL, KIAA0930, PAMR1, TNRC6A, QKI, RPL23A, SOX9, OAT, ZNF532, MT1E, JAM2, UBAP2, FAM181A, PHGDH, SH2B1, ENHO, DOCK1, PPCDC, SPPL3, TNS1, ASAP3, TTYH2, ENPP2, FAT1, SOX2, HPSE2, PTTG1IP, ARHGAP21, NFIC, CNN3, RAB30, KCNH8, ATP1B2, DHRS7, SLC15A2, ARL17B, CDK19, SFPQ, SMURF2, NEK7, SPSB3, NDRG2, ELOVL1, POU2F1, PPP1R3E, POU3F2, ZHX3, AZIN1, HIPK2, DCXR, CCBE1, RNF125, SRSF2, WDFY2, DENND4C, FA2H, ZFAND6, GCDH, CHD7, RHPN2, ZFP36L2, PAQR6, NCAN, TRPM3, MEIS1, CPQ, RRBP1, HDHD3, SPATA6, RUFY3, SPDYE1, XAF1, HDAC7, BCKDHB, ADGRL3, S100A1, AK3, TTC28, ZSWIM8, B2M, RLBP1, STK3, IGF1R, GPR171, SPECC1, DRC11, ATP2B4, NTSR2, CREB5, YIPF4, LAMA1, GLTP, PCGF3, PTBP2, USP54, DYRK1A, LYPLAL1, ZFP36, NKTR, AHNAK, PLLP, SRSF3, SON, BTBD7, CD63, SMIM14, PRDX6, ZNF708, GAREM2, SLTM, DNAAF9, PDE8A, PROCR, GTF2IRD1, ZBTB43, ARHGAP1, DECR1, ENO1, PLSCR4, PREX1, DDIT4, THADA, MTMR3, ALDH1L1, CCSER2, TCF7L2, HSPA2, ECHDC2, FASTK, CEP85L, KIFC3, IL6ST, WDR41, PTCD3, ZIC1, PALS1, NAV2, PURG, RCN1, GATM, SLC5A11, DCLK2, NOTCH2, ITPK1, LRRC3B, PLEKHG1, PDE3B, PTAR1, ZFYVE16, RBPJ, ACAP2, SLC13A5, TALDO1, ACO2, TM7SF2, GADD45B, DICER1, CSNK1E, UST, ARID2, ITCH, TMEM132A, SYCP3, STIM2, ZFHX2, GABRG1, SUMF1, SEMA4A, CLDND1, BSG, MFAP3L, FAM168A, ALDH1A1, MAPK10, ST3GAL1, DUOX1, GLI2, DDX17, NAP1L4, ZNF565, BCL6, PDGFC, PIK3IP1, FGFR1, GSN, ERMN, RHOJ, FXYD1, SLC44A1, HNRNPA2B1, PSMA3, RNF220, TFEB, UFL1, EIF3E, EPHB1, TPCN1, SORBS3, PTPN9, ZMIZ1, PHYHD1, EWSR1, PBXIP1, USP39, ETNPPL, MIB1, DNAJB2, S100A13, CEP350, TKT, ZFAND3, RMDN1, POLK, SCG3, TEX9, KATNAL2, HMGB1, PAQR8, RGMA, LPP, POLR2F, KEAP1, SELENBP1, PON2, SAMD4A, ATP13A4, SMAD2, SPAG9, NRCAM, ANGPTL4, POGZ, PSAT1, TOX, ACSL3, AASDH, ACYP2, NDRG1, KLK6, FIBIN, EAF2, CHKA, TRAK1, PPP3CC, TPD52L1, CHD2, FGGY, SLC25A13, GEM, LYVE1, TMEM176B, CRYL1, INTU, GINS3, SDS, ACOT11, CNDP1, CSRP1, TSHR, NEK6, TMBIM6, RAB10, ARHGAP24, BBX, HSBP1L1, SLC35D2, PNPLA7, PFKFB2, ACAA2, USP53, IQCK, IL17RB, EGFR, CLEC16A, SNCAIP, COMT, SYNJ2, ABL1, RGCC, HLA-A, DLC1, PRDX1, HES1, PTPRZ1, ZNF146, ZFAND5, NAGLU, CHST10, DPYSL3, PFKFB3, GPR37, TRIM13, RYR3, MT3, PPP6R3, VGLL4, CPM, C10orf90, ARHGEF10, F3, NFKBIA, HADHB, WDR20, ABCD2, DENND2B, TMEM254, STXBP5, GKAP1, LDLRAD3, STPG2, CPT1A, AQP4, ANKRD44, CC2D2A, PFKL, LDB3, IGSF10, MICA, COLEC12, HEPN1, VAC14, SLC35G2, SHC4, SPDYE3, WBP2, ENTPD1, ACACB, DDX5, SIRPA, CBR1, CD38, AKAP7, KRCC1, CRADD, FADS2, PRRX1, ANKAR, RBM39, DNM3, FRYL, PLPP1, NOTCH1, GNG7, CA12, NFIX, FRS2, TTLL4, PACC1, ATG7, ST3GAL4, CTNNA3, GNAQ, MYO15B, UTRN, FHIT, EGLN3, SLC25A29, TCF7L1, PNISR, AGL, TMUB2, ZFHX3, CDC14A, MARCKSL1, MBOAT2, CFAP100, PARP1, LGI4, GAREM1, ID4, ELF1, MED13L, DOCK7, MEGF10, TLR4, NACC2, NDE1, GNG12, PGCKA1, COL16A1, NDUFS4, MOBP, RAB34, RAB31, VWCE, ANXA4, TEAD1, KAT2A, TADA3, FNBP1, ZBTB20, EEF2, ABLIM1, CHAC2, DDR2, SUCLG2, APCDD1, ASAP2, CLASP1, TJP1, PPP1R9A, SETD4, TMT1A, ASRGL1, MALRD1, NFE2L2, NUDT2, DGKG, HIP1R, HDDC2, MAT2A, CAPN2, TMTC4, DCUN1D1, RIMKLB, CDH4, ITPKB, PPP1R1B, FGL1, BCL2, PNPLA8, PCSK6, GPRC5B, SYPL1, BCAT2, FAXDC2, FUT9, PRKD1, RBMS3, ASXL2, HACD3, FAM171B, OSBPL11, SSPN, TMEM135, TPPP3, PHLDB1, ALDH2, CABLES1, SYMPK, ANK2, BMP7, OGDH, KPNB1, SIGIRR, ERLEC1, MRO, MAP4K4, IL17D, CYBRD1, PHACTR4, NHSL1, GNPTAB, TRIM2, XPR1, BMP2K, CLMN, JUN, TRPC4AP, RAVER2, OLIG1, AEBP1, CHI3L1, ZNF277, ANKUB1, DLG5, CHD6, GRAMD1C, PELI2, BCAR3, GPR37L1, TOB2, PARVA, SLC44A2, PARP10, CLIC4, SLC25A37, VRK2, ELOVL5, HRH1, PLD5, CSGALNACT1, ASPSCR1, PMP22, IDH1, SPRED1, EMX2, PPP2R5A, GPC5, ABCA8, SEPTIN7, SF1, HSD17B6, TMED8, ENPP5, CYP2J2, SDC2, CBFA2T2, PACS1, PRKG1, SLC12A9, MAP3K5, ITGAV, POLE2, SGIP1, NTM, PPP1R3C, NPL, PHLPP1, PLCD1, STK17B, ALAD, CCND3, GOLGA1, DOCK4, STOX1, CADM1, PLD1, KCTD15, LGR4, NINL, ADCY8, UGT8, S100B, PITPNC1, MYBPC1, ITPR2, MAGI2, SCD, THSD1, SREBF2, DPP8, MAN2A1, ARHGEF10L, SEL1L3, ABCA2, CLYBL, SEMA6A, MMD2, DKK3, NIPBL, PSD2, LRP4, FUT8, NFIB, C2orf72, UBTD1, SLC25A33, TMX1, CBR4, EVA1C, CDK18, ELOVL2, TXNL4B, SGCD, DIP2B, RGL3, SLC27A1, TRIP11, PPP2CB, MACF1, BCAS1, TECPR2, MKRN3, CSNK1A1, SORBS1, ILK, KCNJ10, CERCAM, PDE3A, C4orf36, SEPTIN4, RNF19A, ATXN10, NT5E, EMID1, FGFR3, ATM, NKX2-2, CECR2, SLC24A3, SLAIN1, ZNF160, SCP2, LMNTD1, ARRB1, RHBDD1, RASSF8, ZNF423, WWOX, NCKAP5, TMEM63A, ZNF438, GLUL, SEPTIN2, ADAM10, MGAT4C, ERBB3, FAM151A, ZFP36L1, MKLN1, MXD4, SH3PXD2B, SLC30A10, PTPN7, FMN2, MAG, SFXN5, LRRC8A, UGP2, ARHGEF26, CACNB2, ATF7IP, HMBOX1, ALDH9A1, ERI3, FGFRL1, NFIA, RSF1, ATP1A2, PIK3C2A, NPC2, CPE, PPARA, INSIG1, METTL15, MLC1, STAT3, FAM184A, FGFR2, TAOK3, NFAT5, GPM6A, SLC9A9, FSTL1, FAM107A, WLS, CHD9, CDIP1, DDIT3, ZNF207, ABI1, PDSS2, GINM1, ZCCHC24, ZNF665, CLDN11, SERPINE2, CLIP4, STOM, SPTLC2, NWD1, ZNF254, ESD, ROBO3, SASH1, ECE1, USP24, PIP4K2A, BOC, LAPTM4A, JUNB, EHMT1, SLC6A1, GNA12, GADD45G, CA2, EPS8, UBC, LRP1B, MYH14, DIO2, ASPH, RGS20, FOXO1, SDC4, RHOBTB3, DPF3, FGF2, POLD2, ACTB, KIAA1958, PDCD6IP, ARMC2, SLF2, SOX13, SIK3, CACHD1, PHKG1, ST6GALNAC3, HIF3A, PLEKHB1, TMEM184B, IGSF11, SEMA4B, MTUS1, CRYAB, ADI1, CTBP2, LANCL1, GRAMD1B, GOLIM4, NPY, TOM1L1, MOK, ADD3, PMP2, SCARA3, BCAN, DHRS3, PTCH1, MYOM1, TM2D1, RSRP1, MED12L, SLC39A11, FABP7, ITGA2, RGS3, CCS, RFX4, KLF12, TNRC6B, ZMYND8, FKBP10, LRIG1, YAP1, DPY19L3, CDHR3, RCL1, PAQR3, MAML2, PLXNA2, RIN2, DNAJC3, TMEM219, GLUD1, BHLHE40, CLDN10, P4HA1, ITM2B, OLR1, BPTF, FAM167A, TMEM144, KIF13A, UQCRC2, PICALM, TGFBR3, LTBP1, URM1, SNW1, SPTBN1, ID3, STON2, GLIS3, KLF9, TMED10, B3GLCT, CTIF, MTMR10, CYP7B1, PPP1R42, WBP2NL, SRGN, KANK1, SLC31A2, GANC, ZNRF3, RAD51B, ARHGAP31, APOE, NAALADL2, MT1G, TLE1, HS3ST5, BAZ2B, NADK2, EFEMP1, SMARCA2, ARHGAP42, CAT, PPIB, ZNF608, ADD1, PITPNB, CSTPP1, RANBP3L, TCF12, EYA2, BCL2L14, RNPC3, PTPRF, N4BP2L2, MEGF9, FIGN, MEIS2, NCOA1, MAPK4, STXBP3, QTRT1, MGME1, FADS1, ANKRD23, SLC22A23, BAALC, ALDH7A1, TMTC2, IRAG1, PSMA1, ANKFN1, CYB5B, GNA14, SRSF4, MARK3, HIBCH, AMZ1, PALM, DENND2A, DTX1, PDK4, TP53BP2, PCBP4, ACSS3, GCLC, IQCH, ETFA, ARHGEF4, AFF1, CD151, CCNY, TSC22D2, MXI1, NOSIP, EFHD1, COMMD10, NDUFS3, MFGE8, BHLHE41, CRB1, SRI, C1orf198, DENND1B, HTRA1, KIF5B, MAP4, CHPT1, DNAH11, NAV1, EP300, SOX6, USP3, SYT17, ITGA7, RREB1, ATG10, SLC25A18, SLC6A11, LCNL1, ABTB2, PDE7B, DNAH7, UBR5, BRINP3, NFATC4, PTN, ACADVL, NKAIN3, GRIK4, ERLIN2, LPIN1, DYNC1LI2, ADCY2, SERF2, AMER2, EIF3K, TTYH3, ADGRG1, MICALL2, XRCC4, PAAF1, RHOB, GABRB1, TSC2, GPT2, NCAM2, SLC39A12, PHYKPL, CYSTM1, LRP6, SREBF1, LUC7L3, KREMEN1, TMPRSS5, RPS9, DMGDH, COL9A2, PTMA, LYN, COL5A3, RALGAPA2, LARP7, SDC3, TBC1D22A, OPALIN, FCHSD2, ZNF280D, APLP1, AXL, KCNN3, HERC3, PLXDC2, ARID1A, TMEM59, KNOP1, C11orf65, LRP1, TMEM94, RAMP1, CGRRF1, GFAP, EZR, SLC16A9, MTCH2, UBE2G2, SNAP23, ZXDC, PDE9A, SRRM1, MAST4, PARP9, RFX2, SWT1, CLU, HEPACAM, POFUT3, AMZ2, PHIP, FKBP5, AGT, PTK2, SPARCL1, NUDT16L1, IKZF2, IZUMO4, DTNBP1, PRPF3, TUFM, HERPUD2, RGR, ZNF516, RFX3, TGFB2, SPCS2, USP47, ITGA9, GPBP1L1, MAK, ARHGAP35, NEBL, DARS1, EPAS1, SRSF5, CRYBG3, CARHSP1, LETMD1, RBMS2, AKAP13, IDH2, RORA, ZBED5, EPC1, ZSWIM6, DST, SLC1A3, TMEM87A, ADNP, DAAM2, ARAP2, TSC22D4, GALNT2, GSTP1, NPC1, APMAP, ZNF98, CPEB2, PER3, DBI, RNF182, PTPN13, GPAM, NT5C, WIF1, CAPZA2, PC, NRG3, ZHX2, PSAP, TRPS1, ALCAM, CREBBP, ETFB, SNX29, BMPR1B, C16orf89, PPM1G, ZSCAN5A, SLCO1A2, RXRA, MYLK, GRM3, ATP6V0E1, TMEM123, SMOX, MT2A, FMO5, MOXD1, C12orf56, U2SURP, PLIN3, PRDM16, SLC7A10, ABCA1, SCD5, ADIPOR2, DPYSL2, PXK, OAF, NRP1, LAMTOR1, NKAIN4, CPEB4, MYO10, SRSF6, SHROOM3, ACTG1, VAV3, PHACTR3, TANK, STARD3, FOXN2, HSD17B7, TJP2, KIAA1671, WIPF1, GJA1, AP3B1, NRF1, GLG1, PTGDS, CKMT2, HIF1A, EYA1, B4GALNT4, NASP, ARGLU1, MERTK, HIP1, RAB11FIP2, TLE4, TDRD3, USP16, SLC1A2, KIF1B, EXOC4, RASSF4, PACS2, LHX2, WWC1, PREX2, AHCYL1, PZP, SEC14L1, SCRG1, DCP1B, RNF212B, CIRBP, TNS2, KLKB1, RHOG, ATXN2, ZFYVE21, OGFRL1, NME3, INPPL1, CKB, RGL2, CFAP70, SLCO1C1, QDPR, RFTN2, CHST12, MSANTD4, WBP4, ARHGAP5, BCAS3, CSPG5, MGLL, FOXN3, TMEM220, HPR, SQSTM1, HSPA5, PLCE1, P2RY1, FAM171A1, NRXN1, SLC44A3, CDC14B, ST18, KIF13B, SORCS2, FGD4, PDLIM5, TGFB1, STX8

Column: 41467_2020_17876_MOESM7_ESM.xlsx-Data_4-Unnamed_1
Caption: network is built by extracting PPIs from PPI network between cell-type-specific genes (Supplementary Data **4 and Supplementary Note 4**)  Supplementary Data 4
Genes (1543): STXBP5, CCDC85A, TYRO3, MATK, NDST3, CMIP, DNAH7, UNC80, ARSJ, PAIP1, LRRC57, CD200, ZFPM2, ZC3H14, PRUNE2, LAMA2, PTPRK, NEGR1, CACNA2D1, OVOL2, PLXNA2, JPH1, MYOM2, CDK17, SEMA5B, SYTL2, TNNT2, APBA2, PEA15, FKBP3, ANKUB1, GPR22, SAMD12, SRSF11, ADAMTS8, GNG3, LRFN2, SLC25A37, PPFIA4, USP25, PTPN4, SLC20A1, TBL1XR1, UGGT2, SAMD8, BHLHE40, SPICE1, LIMD2, SYBU, TRIM9, TDO2, FAM162B, LINGO2, RARS1, NOL4, KCTD17, TUBB4B, SCN2A, SEMA3E, TBC1D1, ZRANB3, EIF4A2, NDUFS5, CUX2, CAB39L, RASA2, AFF4, KCNQ5, USP15, CMAS, FSHR, ZBTB7C, SMAD3, ARHGEF3, DNAAF9, LIPA, ERC2, DDAH1, SERPINI1, HABP4, ZDHHC14, RCAN2, TMEM175, CFAP69, SLF1, B4GALNT3, ATP6V0A1, PCSK1, CHSY3, OSBPL8, CPNE8, IGSF8, UBR3, SLC35F3, MYLK, ACTN1, COL5A1, DUT, ALDOA, RANBP2, FRY, AGBL4, CERS4, VWA3A, BMAL2, WDR46, CD47, PLXDC2, RAP2A, FSTL4, PKIG, RPL4, GAP43, COPS8, ASXL3, SH3GL2, HMGCLL1, NRN1, ENPEP, SKIC3, UQCRH, LRRC28, MCCC1, MAPRE2, RPL31, NETO1, STMN1, NME5, STAT6, RABEP1, PHLPP2, TMEM67, SNTG2, SECISBP2L, RIC3, AKT3, TIMP3, KHDRBS2, ATP6V1H, ST7, CLK4, TMEM64, PICK1, TTLL5, RBFOX1, MARK1, IBTK, FOCAD, AKAP5, MYO9A, NEUROD2, SGPP2, PPP3CA, STMN4, IFT57, COBLL1, ANKRD17, MLLT11, ATP6V1A, JAZF1, RND1, TBC1D19, PLEKHA5, KCNMB4, FAT3, SLC22A9, ZYX, MTMR12, STAMBPL1, HMOX2, REDIC1, KCNB1, GMDS, CNTN1, TTL, PTPN11, SNX30, HTT, FUT9, PIK3R4, ANXA11, BRK1, WDPCP, SSTR2, BICC1, MYO1D, TMX4, RAB27B, CCSER1, GABARAPL1, TTC3, SV2B, CAP2, CREG2, ARHGEF28, PDCD10, ARL13B, BDNF, GPR180, HS6ST1, SLC8A2, CYP4X1, DNAH6, CA10, FSD1, SIDT1, VCL, ATXN7L1, MAPK10, ATP2B4, DGKZ, EGR3, ADGRB2, EXOC6, NDEL1, XKR9, PRMT8, KCNA1, GCC2, PEBP1, MTERF4, TMEM196, TSPAN13, TUBB4A, OR2L13, CCDC175, JMJD1C, FAP, MAPK14, DSCAM, TOM1L1, DCLK1, RAPGEF5, PREP, PHLDB2, ARHGEF12, COL5A2, OSTF1, TSPAN5, RAB15, DCDC1, SEC24D, RABL2A, THOC3, RPRD1A, TSHZ2, ADGRB3, PIGQ, KCTD1, CA7, EID1, CEP43, DSTN, ATP8A1, RASL11B, NEK11, PTPRD, RMDN2, KCNG3, EML6, CAPS2, ILDR2, HYCC2, MYO5A, RASAL2, TASP1, EXTL3, IGSF21, KIF5A, RASGRP1, CTXN3, RSPO2, RAD9A, ME1, KCNH5, SPTBN1, CIT, RIMS1, NNAT, PLEKHA6, CACNG8, EIF5, SLC6A7, NUDCD2, LGI4, SEMA3A, DMTN, MKX, TXN, ASIC2, ITPR1, SSX2IP, CCDC102B, NTNG1, CLASP1, DIRAS2, CMSS1, PDXDC1, CACNA2D3, MED21, SCPEP1, PKDCC, CDC27, STXBP5L, GPATCH2, SLC12A8, MEST, MBNL1, CFAP44, MCHR2, DZIP3, PTPRN2, ATF7IP2, KATNAL1, FSD1L, ARL4A, GRIN2A, PDE4DIP, SLC39A11, ZNF365, NUDT4, DNAAF11, PDE4D, COL11A1, VEZT, NPY1R, GRM5, AP2S1, ATP6V1E1, ELAVL4, SEC16B, CACNB4, AACS, ST8SIA3, SCN3A, AEBP2, ARL6, SERPINF1, ARPP19, PCLO, SNX32, NCEH1, ATP9A, CAMK2D, NOS1AP, IFRD1, TOP6BL, FRMPD2, KLHL29, CALM3, SNTB2, TMEM117, HINT1, AMPH, NIPAL2, FARS2, ATP2B1, RIMS3, WASF1, ADGRL3, MSRA, TMSB10, LAMB1, LRRTM3, ARF1, ANKRD27, PRKCB, TUBA1B, MICAL3, CRIP2, FOXP1, SLC2A13, ANK2, STX1A, MARCHF1, IARS1, RAD18, HDAC9, PDP1, FOXP2, COX7A2L, FTH1, DYSF, CCPG1, ZDHHC2, NUAK1, CAMK1, STX2, COG6, STYK1, SKAP2, XYLT1, GPR63, GATB, CTNND1, ZC2HC1A, CHL1, NPTN, COL24A1, MAST3, RHBDL3, TCERG1, MAPK11, DSE, ZSCAN31, GPC6, FCHO2, STAT4, SYT4, SPIDR, ADORA1, SYT16, QTMAN, SORCS2, STMN2, GABRA2, SPEF1, CHN1, VPS8, STYXL1, TMEM178A, PLEKHA1, CFAP221, VIPR1, PIP4K2C, NRCAM, MYSM1, PISD, PREPL, KLHDC3, C4orf50, SNCA, PEBP4, ACAP3, KCNAB2, ADCY9, MLF2, RAPH1, UNC5A, RAB3GAP1, TMOD2, NEURL1, PSRC1, NPTX2, MIS18BP1, SIPA1L1, ZNF540, SLIT1, SPON2, PHYHIP, CDK10, CEBPD, NLK, ATP2B2, RSU1, PIK3R1, CYP1B1, ETV5, TRAF3, HS6ST3, INTS10, GPALPP1, ANKRD30BL, FKBP8, IGSF10, RBM48, HS3ST4, ANKMY2, ACOT7, SRPK2, FREM3, LMO4, SPTBN4, SORBS1, EVI5, HIC2, KCNQ3, TOX, ELAPOR1, MAP3K7, CFAP36, MAGI3, R3HDM1, PCDH9, TTC39C, CDC40, KCNQ2, FAF1, RRP12, TTC9B, MED27, ZNF706, YWHAH, NREP, HOMER1, NEUROD6, ANKRD33B, EIF4G3, ARPP21, RSPH3, ANXA6, ADAM23, PTPRQ, DYNC2LI1, ATXN1, MMP16, LYNX1, PPP1R12A, AP1G2, GPR158, ACVR2A, NLN, USP43, SYT13, WSB2, ATP8B1, ENSA, THY1, MYH10, KIF17, DNAJA1, ALS2CL, EML1, PGBD5, GOLGA8B, NPHP4, GRM7, ARHGEF2, CA4, BTBD9, CACNA1C, UBE2E2, KCNK10, GABRG2, TBC1D32, UBE2V2, RTN3, CDH2, TSPYL1, JPH4, BRINP1, ADAM17, TMEM245, EPB41L3, C1orf52, NRDC, RARB, PRSS3, JAKMIP1, VSNL1, BRINP3, HHAT, RAB11A, STX6, NCOA7, PIN1, MEIS3, STK38L, TM7SF3, PRKAR1B, PCED1B, SPATS2L, RTN1, ARHGEF7, TPI1, PHTF2, CES4A, ABCB1, STX8, DYNLRB1, MBNL2, EPB41L2, ARHGAP15, FRRS1L, CCDC6, ARHGAP32, PDGFC, CHGB, LRRC2, SGSM1, FRMD6, ELK4, NECAB1, UBE2E3, UBE2B, RORB, TAF4B, SULT4A1, STK39, BBS7, ITPKA, GABRB3, CARNMT1, NMT2, BAALC, PBX1, ACER2, TRPM7, SLC17A7, UBE3D, FYRD1, FBXL2, EPHB6, MMP17, TENM2, PHACTR1, RFC3, CSMD1, PTK2, CFL1, JAKMIP2, KRT17, ABI2, POU2F2, LMTK2, ARPC3, NR3C1, PAPSS2, LRPAP1, TLN2, CELF1, KCNH7, HMGCS1, CORO2B, SUGP2, RHPN1, NBAS, GRM1, SORCS1, GOLT1B, MRPL3, ZMYND8, RAB6A, TPK1, LRRN3, FEZ2, CADM2, PAFAH1B1, C14orf132, NGEF, RBM26, GHITM, KCNH3, PACRGL, KCNK1, GLRB, TANC2, KCNIP4, POLN, CEP126, MEAF6, HECW1, TTLL7, ITGAL, KCNMB2, SESN3, HECTD4, H2AZ1, SESN1, MAN1A1, STX1B, SYT5, ATL1, BRINP2, MDGA2, ALS2, VDAC1, HOPX, LRRTM4, NDFIP1, PRKAR2B, CDK5RAP1, MRPS30, CFAP61, CFAP46, MEIS2, NOVA1, OPRM1, ZDHHC21, CRACDL, TECPR2, GLT1D1, NIM1K, HERC4, MAX, PDE1B, SPG7, PRDM2, LRBA, MGAT5B, UNC13A, RBFOX3, ANXA1, CPEB1, FLRT2, SULT1A1, GLRA3, FBXO33, EGFL7, GOLGA8A, TENM4, CADPS2, HLF, PTPRO, ARF5, KIAA0319, CACNA1E, MNAT1, SNED1, CALM1, CSTF3, ENC1, ANKRD11, ETS2, BDP1, DENND4A, MAPT, IPO5, C1orf115, RAB6B, CDH8, ATP9B, SHROOM3, KCNJ6, RHOBTB2, FIG4, CLSTN3, SEC14L5, DCAF6, DYNC1I1, HRH2, LGALS1, CAMK2N1, SUMO1, GFPT2, NBN, ANKS1B, MTBP, RXFP1, EXTL1, PPP2R5C, CCKBR, OPTN, PSD3, ZFYVE21, GSG1L, RPS6KA5, CYRIA, ARHGAP10, SATB2, NRSN1, THRB, CACNA1A, IRAG2, PRKAG2, VPS13A, ZBTB18, FTCDNL1, PPP1R16B, RABGAP1L, ARK2C, PTGR1, SUB1, ABLIM2, WDR7, SIL1, RAPGEF2, SYNJ2, PDE1A, RNF144A, LNX1, PTPRT, INPP4A, SYT1, ZNF519, UBE2D3, HTR4, HIPK4, CACNB2, RPS6KC1, CNST, CA11, RAP1GAP, CSRNP3, RAP1GAP2, TBPL1, PLXNA1, ARID4A, CERS6, LRRK1, NAV3, ATP6V1B2, MAP2K4, BSN, CYB5B, ST8SIA5, RPS14, RGL1, SCN3B, BRSK2, TMEM14A, UNC5D, IL12RB2, PCDH7, OTUD7A, NAGPA, FAM153A, HPCA, OXSR1, KCNB2, OXNAD1, ZNF721, CTTN, PUM3, NOXA1, EHBP1, ACTL6B, LDB2, AFF3, FRMD4A, ZNF184, AAGAB, FBXL17, MTHFD1L, FBXO16, GLIS3, YWHAZ, C2orf80, UPP2, NME7, COL19A1, CCNY, NAPEPLD, CEP112, NELL1, ABCC8, CACNB3, YWHAG, STX12, ADD2, CSMD3, CDH12, TMEM108, NT5DC3, ICA1L, YWHAB, ADAMTS19, NALF1, DDX10, ADCY1, TPM3, LY86, LMO3, DUOX1, PTBP3, STK4, TRABD2A, TCERG1L, TBC1D23, ADGRF5, ACADVL, FAM178B, COBL, TMX3, DOCK3, TLL1, ADGRL2, RPP38, NOL10, ACTN4, NELL2, SUN1, NTRK3, SPMIP2, CAMK1D, HTR3B, RPGRIP1L, GABRA5, KCNV1, ELL2, PTPN14, SPAG6, SYNGAP1, UCHL1, GRM2, ERICH3, CCDC14, AP3S1, WDR70, ACTR2, NEFM, ARHGAP26, PRKCG, CSTPP1, SMIM43, RFTN1, LOXL2, CDC37, TMOD1, SYT12, PPM1L, MLIP, CNRIP1, MED4, PTPRB, UBQLN1, ARMC2, TSG101, PHF24, SLCO2A1, RAB40C, MRAP2, PDZRN4, ABTB1, RFPL2, ZNF483, SYNJ1, NAF1, FAM81A, SNX3, VPS53, CLSTN2, LZTFL1, CAPZA2, ICA1, ART3, GLCE, FMN2, ARAP2, PYGL, IFT122, ATP6V1D, BBLN, RYR2, PGM2L1, DNM1, ACTB, MBD5, GALNT11, BMAL1, ATRNL1, H2BC15, CRYM, KIAA2012, DMXL2, ZDHHC23, ZMYM2, CFAP96, RANBP9, CPNE5, ACTR1B, GLCCI1, PIGG, NEIL1, UGP2, TRIM54, IL36R, SUMO3, BNIP3L, NDFIP2, IPCEF1, VTI1A, DPYS, SVOP, SNTG1, OLFM3, CABP1, EFNA5, CHD5, MAL2, ZRANB2, RYK, SYNPO, TMEM150C, SCN8A, EPHA4, ST6GAL2, ELMOD1, KSR2, CHRM3, CDKL1, EPB41L4B, PTK2B, LONRF1, CCDC24, ARID5B, TUBB, YWHAE, ANTXR2, HTR1E, PRB2, NRG3, LRFN5, AZIN2, CRHR1, ANK3, KCNIP3, LDHA, SLC13A3, USP28, PSD, CAMKV, TPT1, RUNDC3B, MOAP1, SLIT3, CELF2, SNCB, CTDSPL, TUBG2, CELF5, S100A6, MPP7, YPEL5, PTPN5, HS3ST2, KCTD16, TRIO, SEPTIN9, SC5D, EFCAB7, SLC39A10, DPM1, C11orf87, EEIG2, PPARGC1A, CCDC57, NAPG, RTN4, TARBP1, FAM171A1, UNC79, CDH10, ACTR3B, DPY19L1, NRXN1, AP1S1, VPS41, GLS, DENND6B, THEMIS, GFOD1, RNF149, NELFA, DNAH14, AK5, MTA3, MED10, BASP1, MYL12B, ST3GAL6, SNX10, NLRP1, ELMO1, KIF5C, SEC16A, BLTP3B, RUNDC3A, PLEKHG5, PRKDC, PLXND1, CARTPT, ZFYVE28, PRSS23, PCSK2, SORBS2, PKD1, ZNF385B, FHIP1A, VPS13D, XKR6, LDLRAD4, DGKH, CPNE9, DYNC2H1, MAGI2, BAIAP2, FAM13A, GUCY1A2, RGS6, DNAJC5G, FILIP1L, AGTPBP1, PLCB1, LRTM1, LHX2, BNIP3, STXBP1, PPP1R21, CIAO1, EPHX4, CCDC85B, EPHA5, TRPM3, KATNB1, PLK2, MAP2K1, ENO2, FXYD7, SEPTIN11, COL23A1, MET, KLC2, EVL, CRTC1, CAMKK1, CAMK4, BMPER, REEP3, DCBLD2, KLHL2, CHGA, MMD, NEDD4L, ARMC9, MCTP1, GPX3, PAPSS1, BTBD10, ZMAT2, TOP1, MEF2C, CAMK2B, LRRC7, NCALD, PKIA, KALRN, DLG2, SYCE1, SLC24A2, FNIP2, DDHD1, MPC2, MAP6, PRKCZ, RTKN2, ARPC5, FBXL16, DOC2A, NRG1, AKAP13, KHDRBS3, EIF1, TPD52, WIPF3, CTNNAL1, GRM3, CAMK1G, SLC22A6, NISCH, ATP6V1C1, IQSEC1, KIAA1549L, RASA3, PITPNM2, PPIP5K1, NRP1, CFAP52, GLIS1, EXOC4, MYH9, KIFAP3, SYNDIG1, CHMP4B, SYNPO2, LRRK2, PKP4, PPP1R14C, DUSP6, SYT7, PCP4, NWD2, RNF150, MAP2, TMEM132D, ANKDD1B, PLCL1, DLG1, RFX3, GLS2, B9D1, PJA2, P2RY14, RHEB, CBLN2, CDON, ARHGAP44, RAPGEF4, ZNF846, PIAS1, DPY19L2, ALDH3A2, SRPK1, HIVEP2, GAB1, SLC30A3, RGS7, MED31, MLLT10, ZNHIT6, CATSPER2, TMEM38A, MYO5C, SPDYE2, E2F3, ST6GALNAC5, TMEM178B, ANKRD24, CAV3, ARHGAP21, NPHP1, TMEM232, TACC1, ZBBX, CORO1A, DENND3, SNAP25, CCDC25, PPP4R4, MICAL2, NAPB, TRAPPC13, GFRA2, DCC, MPPED2, GSDMB, PLEKHM3, DLGAP2, DOCK4, CACNA1B, KIAA0825, TRHDE, AHI1, TTC6, TTC1, ACTN2, MPHOSPH8, HDIP1, LMO7, GUK1, BLOC1S2, SLC22A24, OXR1, GLMN, PCMT1, TOLLIP, PPIA, NFAT5, NDUFA10, PTPRF, SORL1, KLHL3, RHOBTB1, P4HA3, PPP2R2C, KRR1, PTH2R, BZW2, SLC75A1, SPATS2, GPATCH8, NAP1L1, RBM25, CFAP54, CLIP1, FADS3, CPNE4, AP1S3, TRIM36, ULK4, MAP3K5, GLB1L3, HECW2, GDA, GULP1, MAPK1, SLC38A6, TJP1, MDH1, CCDC30, RAN, P2RX7, KCNK4, HMGCR, NCDN, LMBRD2, TOMM20, SIRPA, ABRACL, HTR2A, SLC22A10, TESC, OPCML, MED12L, CDK6, CCDC68, HERC1, CMYA5, PDE2A, NDUFA5, ANO5, CACNG3, USP14, RIT2, PDZD7, YEATS2, FAR1, ADAM11, HCN1, TNFRSF25, MAP2K5, PPFIA2, N4BP2L1, PLCL2, CCNYL1, ADTRP, PTPN2, CMTM4, DDRGK1, SMYD2, RASAL1, PARP8, WIPF2, RIMS2, CDYL2, LZTS1, MTPN, CELF4, FHL2, MEF2A, MLLT3, SLC38A11, NBEA, ZBTB46, SCAI, MPHOSPH9, SMAP1, GNAQ, CPE, CNGB1, KCNV2, STRBP, PRKCI, FBXO32, STEAP2, RTN4R, RARRES1, TTLL11, TNPO1, HMGB1, RAB3A, NUDT14, CTNND2, MOK, CABIN1, CCDC3, TLE4, GGCT, KPNA1, TUBA4A, CCBE1, KCNH1, DGKB, ARLN, GNB5, TAGLN3, ADAMTS3, PPP1R7, CAMK2A, LYST, FMNL2, HYDIN, TAMALIN, RAB40B, NPAS2, SKP1, FBXW7, TSGA10, ATP2C1, SANBR, LY6E, SYNE1, COL6A1, NRGN, RPS20, RASD1, HARS1, ZNF804B, OLFM1, PPP2R2A, SLC22A8, CDH22, DRC2, ASAP1, ACTA2, CTNNA2, ANO3, HACE1, PAK1, TSC22D1, PDE10A, KCND3, ARPC1A, SLC5A4, GATAD2B, GALNT9, CKMT1B, DNAJC1, SNAI3, RALYL, WNK2, PTPN1, SLC4A10, SLC8A1, NCKAP1, AKAP12, BRWD1, FMN1, NIN, SKIL, HSPA12A, BTAF1, SNAP91, RPRML, CENPT, ZDBF2, ZFAND3, PI4KA, CCDC171, SSBP3, TIAM2, LRRC9, POU6F2, LYRM4, DGKI, SMAD1, ADAMTS16, PTPN3, KIFC2, R3HDM2, BAIAP3, MTURN, KIAA1549, FGFR1OP2, MGST1, B4GALNT1, KCNMA1, NNT, PSMB7, HRK, HNRNPLL, GABBR2, TMEM192, SYN3, EPHA3, RTN4RL1, HNRNPDL, LIN7A, FAM120A, GABRA4, ROCK2, PDZRN3, SLC16A7, LARP1B, ZNF189, SPEF2, KIAA0930, UNC13B, TXNL4A, SPTSSB, USH2A, PACSIN1, BCAP29, LRRIQ1, ARPC5L, NKAIN2, GRIA2, PDE5A, PTPRR, PPFIBP1, RIN3, CDKAL1, WDR17, FZD3, SLC12A2, PRICKLE1, SLITRK5, CDK14, PHF21A, ATF2, AGFG1, KIF3C, SCOC, ARID3A, RHEBL1, KIAA1671, ZDHHC17, BAIAP2L2, ARL15, TMOD3, SLC36A1, PEAK1, ADAM19, RILPL1, RAPGEFL1, NAPA, RSRP1, PEX5L, PFDN2, RABGAP1, MRPL55, RPL7L1, ONECUT2, GYPB, PRDM8, DCBLD1, CNOT7, TESPA1, SH3BGRL2, BCL11A, DYNLL1, AGRN, CNTN3, FBXO34, PPHLN1, OPN3, DPYD, ITPK1, SAT2, TTF1, PDZD2, ROGDI, MAP1B, LONRF2, GDAP1, CDH18, CAMKK2, ARPC2, OTOGL, GRB14, APOL2, RGS4, GMCL1
